Paper: PMC3997391
Source: Rummagene, which extracts columns of genes from supplementary tables. Genes are given as human symbols even where the study used another organism, and not in the table's order.

Column: pone.0095228.pdf-1-Unnamed_0; pone.0095228.pdf-2-Unnamed_0; pone.0095228.pdf-7-Unnamed_0; pone.0095228.pdf-8-Unnamed_0
Genes (45): ABL1 AKT1 ALK APC ATM BRAF CDH1 CDKN2A CSF1R CTNNB1 EGFR ERBB2 ERBB4 FBXW7 FGFR1 FGFR2 FGFR3 FLT3 GNAS HNF1A HRAS IDH1 JAK3 KDR KIT KRAS MET MLH1 MPL NOTCH1 NPM1 NRAS PDGFRA PIK3CA PTEN PTPN11 RB1 RET SMAD4 SMARCB1 SMO SRC STK11 TP53 VHL

Column: pone.0095228.pdf-3-ABL1
Genes (44): AKT1 ALK APC ATM BRAF CDH1 CDKN2A CSF1R CTNNB1 EGFR ERBB2 ERBB4 FBXW7 FGFR1 FGFR2 FGFR3 FLT3 GNAS HNF1A HRAS IDH1 JAK3 KDR KIT KRAS MET MLH1 MPL NOTCH1 NPM1 NRAS PDGFRA PIK3CA PTEN PTPN11 RB1 RET SMAD4 SMARCB1 SMO SRC STK11 TP53 VHL

Column: pone.0095228.pdf-4-Unnamed_0
Genes (32): ABL1 AKT1 ALK APC ATM BRAF CDH1 CDKN2A CSF1R CTNNB1 EGFR ERBB2 ERBB4 FBXW7 FGFR1 FGFR2 FGFR3 FLT3 GNAS HNF1A HRAS IDH1 JAK3 KDR KIT KRAS MET MLH1 MPL NOTCH1 NPM1 NRAS
